Source: Rummagene, which extracts columns of genes from supplementary tables. Genes are given as human symbols even where the study used another organism, and not in the table's order.

Genes (5): ASPA, NDUFS4, PLCG2, PSEN2, SYNGAP1
Column: Table2.pdf-0-Target_gene

Paper: PMC11449837
